Paper: PMC12191631
Gene lists read by software from the paper's tables and supplementary files (Rummagene). Names were converted to human gene symbols, whatever the organism studied; row order is not kept.

Column: cimb-47-00468.nxml-Table_1-Species
Genes (9): COL7A1 GAPDH KRT77 KRTAP4-4 KRTAP5-4 KRTAP5-5 KRTAP9-1 TGM3 TMEM79
